Paper: PMC5472348
Source: Rummagene, which extracts columns of genes from supplementary tables. Genes are given as human symbols even where the study used another organism, and not in the table's order.

Column: hr-9-2-7053.nxml--Genes
Caption: contributions, clinical presentations and risk of discontinuation of eculizumab (see below) are shown in **Table 1**  Atypical hemolytic uremic syndrome: genetic contributions, clinical presentations and risk of discontinuation of eculizumabC3CD46CFBCFHCFHR1-5CFIDGKETHBDCFH auto-antibody
Genes (7): C3, CD46, CFB, CFH, CFI, DGKE, THBD
